Source: Rummagene, which extracts columns of genes from supplementary tables. Genes are given as human symbols even where the study used another organism, and not in the table's order.

Genes (7): HRK, CASP4, CD27, PYCARD, IGF1R, CASP1, BCL2A1
Column: oncotarget-06-16341.nxml--Gene
Caption: performed array analyses to determine which apoptotic genes are altered due to PMS2 in DU**1**  Apoptosis-related genes increased or decreased 2-fold or greater due to expression of PMS2 in DU145 clone #1 cellsTMS1IGF1RHRKCD27BCL2A1CASP1CASP4

Paper: PMC4599273
